Gene lists read by software from the paper's tables and supplementary files (Rummagene). Names were converted to human gene symbols, whatever the organism studied; row order is not kept.

Genes (1236): ABCA5, ABCB4, ABCC4, ABCC5, ABCG1, ABHD12, ABI2, ABI3, ABL2, ABR, ACE, ACER3, ACOT9, ACP2, ACSS1, ACTBL2, ACTG1, ACTL6B, ACTR3, ACVRL1, ACY1, ADAM19, ADAM8, ADAMTS2, ADAMTS3, ADAP2, ADCY6, ADCY7, ADGRE1, ADGRE5, ADPRH, ADSS1, AFAP1L2, AGMAT, AGPAT4, AHCY, AIF1, AJAP1, AJUBA, AK1, AK8, AKNA, AKR1A1, AKR1B10, ALDH18A1, ALDH1B1, ALDH3B1, ALOX5AP, AMZ1, ANAPC13, ANG, ANKEF1, ANKFY1, ANKRD33B, ANO6, ANPEP, ANTXR1, ANXA2, ANXA3, ANXA4, ANXA5, AOPEP, AP2M1, APBB1IP, APH1B, APOBEC1, APOBEC3B, ARAP1, ARHGAP10, ARHGAP15, ARHGAP18, ARHGAP22, ARHGAP25, ARHGAP4, ARHGAP45, ARHGAP9, ARHGDIA, ARHGDIB, ARID3A, ARL11, ARL5C, ARMC2, ARMC3, ARMC7, ARMCX2, ARPC1B, ARPC2, ARPC4, ARPC5, ARRB2, ART4, ASAH1, ASF1B, ASGR1, ASL, ATAD2, ATF3, ATP13A2, ATP1A3, ATP6AP2, ATP6V0A1, ATP6V0B, ATP6V0D2, ATP6V1A, ATP6V1B2, ATP6V1C1, ATP8B2, AUTS2, AVPR1A, AZIN1, B4GALT2, B4GALT6, B4GALT7, BACH1, BATF, BATF2, BATF3, BCL10, BCL2A1, BCL2L13, BCS1L, BEX3, BFAR, BGN, BICC1, BIN3, BIRC5, BIRC7, BLNK, BLVRA, BLVRB, BMP8B, BMPER, BST1, BTC, BTG3, C11orf86, C16orf90, C19orf38, C19orf47, C1QB, C1QC, C1orf54, C3AR1, C3orf52, C3orf80, C5, C6orf62, C8B, C8G, CA13, CA2, CACHD1, CACNB3, CADM1, CADPS2, CALHM2, CALM3, CALR, CAMKK1, CAPG, CAPN2, CAPNS2, CARD11, CARD19, CASP1, CASP12, CASP2, CAVIN1, CBFB, CBR3, CBX6, CCDC102A, CCDC120, CCDC148, CCDC3, CCDC80, CCL15, CCL23, CCL3, CCL4, CCL7, CCN4, CCNA2, CCR5, CCRL2, CD14, CD160, CD180, CD200R1, CD22, CD244, CD274, CD276, CD300A, CD34, CD36, CD37, CD38, CD3E, CD44, CD48, CD53, CD5L, CD63, CD68, CD72, CD74, CD83, CD84, CD86, CD9, CDC42, CDC7, CDCA3, CDCP2, CDH3, CDK15, CDK18, CDKN2C, CDS1, CDT1, CENPA, CERCAM, CERS5, CERS6, CES1, CFAP45, CFAP96, CFL1, CFP, CH25H, CHCHD6, CHCHD7, CHST12, CHST14, CHSY1, CHTF18, CIDEA, CIDEC, CKLF, CLBA1, CLCN5, CLCNKB, CLDN22, CLEC10A, CLEC1B, CLEC4A, CLEC4D, CLEC7A, CLIC1, CLN8, CLSPN, CMAS, CMTM3, CNDP2, CNMD, CNR2, CNRIP1, COL14A1, COL16A1, COL1A1, COL1A2, COL4A1, COL5A1, COL5A2, COL6A1, COL6A3, COL8A1, COLEC12, COLGALT1, COMMD10, COMTD1, CORO1A, COTL1, CPNE9, CPXM1, CRAT, CREG1, CRLF3, CSF1R, CSF2RA, CSF2RB, CSF3R, CSTB, CTC1, CTPS1, CTSB, CTSD, CTSH, CTSK, CTSS, CTTNBP2NL, CXCL14, CXCL16, CXCL3, CYBA, CYBB, CYBC1, CYFIP1, CYGB, CYP2C19, CYP2D6, CYP2E1, CYP4F2, CYP4F3, CYP4F8, CYRIB, CYSTM1, CYTH4, CYTIP, DAPP1, DBH, DCDC2C, DCK, DCXR, DDAH2, DDT, DDX31, DENND1C, DENND4B, DGCR2, DIAPH3, DLG3, DNA2, DNAJB11, DNASE1L1, DNMT1, DNMT3A, DOCK10, DOCK11, DOCK2, DOCK8, DOK2, DOK3, DPEP2, DPP7, DPYSL3, DRAM1, DRC4, DROSHA, DSE, DUOXA1, DUSP10, DUSP18, DUSP5, DYNLL1, DYSF, E2F8, EAF1, EBI3, EBP, ECI2, ECSCR, EFEMP2, EGR2, EHD2, EHD4, ELF3, ELOVL1, EMILIN1, EML1, EMP3, ENAH, ENDOD1, ENTPD1, ENTPD2, EPB41, EPB41L2, EPB41L3, EPS8, EPSTI1, ERMP1, ESPL1, ETFB, EVA1A, EVI2A, EVL, EXOC3L4, F10, F11, F13A1, F2RL1, F7, FABP7, FADS3, FAM111A, FAM131A, FAM131B, FAM216A, FAR1, FBLN2, FBLN5, FBLN7, FBN1, FBXO25, FBXO32, FCER1G, FCGR1A, FCGR2A, FCGR3A, FEN1, FERMT3, FES, FETUB, FGD6, FHL1, FHL2, FILIP1L, FITM1, FKBP10, FKBP1A, FKBP1B, FLAD1, FLNA, FLRT2, FLT3, FMC1, FMN1, FMNL3, FMOD, FN3K, FOS, FOXP1, FOXS1, FRAT1, FRMD4A, FRMD6, FRRS1, FRZB, FSCN1, FSHR, FSTL4, FUCA2, FUT7, FXYD5, FZD5, GADD45B, GAL3ST1, GALNS, GALNT3, GAS2L1, GASK1B, GATA6, GATM, GBA1, GCH1, GCNT1, GDF10, GDF3, GDPD1, GFRA4, GGT5, GIPC2, GJB1, GLB1, GLIPR1, GLRX, GMFG, GMIP, GMNN, GNB1, GNB3, GNE, GNG12, GNMT, GNS, GPAT3, GPATCH2, GPATCH3, GPLD1, GPM6B, GPNMB, GPR137, GPR137B, GPR179, GPR65, GPSM3, GPX7, GPX8, GRN, GSAP, GSDMD, GSN, GSS, GSTA2, GSTM1, GUSB, HAAO, HACD4, HAGH, HAL, HAUS8, HAVCR2, HBS1L, HCLS1, HCST, HEATR1, HEPH, HEXA, HEXB, HEY1, HIC1, HILPDA, HK2, HK3, HLA-DMB, HLA-DQA1, HLA-G, HMCES, HMGA1, HMOX2, HOMER3, HOXB2, HOXD4, HPCAL1, HPGDS, HSD3B1, HTR2B, HTRA1, HTRA2, HTRA3, HVCN1, HYCC1, ICA1, ICOSLG, IER5, IFI16, IFI27, IFI30, IFIT2, IFIT3, IFNAR1, IFNAR2, IFNGR1, IGFALS, IGFBP2, IGSF6, IGSF8, IKBKE, IL10RA, IL10RB, IL11RA, IL17RD, IL18BP, IL33, IL33R, INIP, INPP5D, IQGAP2, IRAG2, IRF5, IRF8, ITGAD, ITGAL, ITGAX, ITGB2, ITGBL1, ITM2C, ITPR3, ITPRID2, JTB, JUN, KCNE3, KCNK13, KCNN2, KCNN4, KCTD10, KCTD17, KIF1C, KIF22, KLC4, KLF1, KLHL6, KLKB1, KNG1, KRT18, KRT8, KRTAP19-8, KYAT1, L1CAM, LACC1, LACTB, LAIR1, LAMA2, LAMP2, LAPTM5, LASP1, LAT2, LAYN, LCE3B, LCP1, LCP2, LDHB, LDLRAP1, LGALS1, LGALS3, LGALS3BP, LGI2, LGMN, LGR4, LHFPL6, LILRA4, LILRB3, LILRB4, LIPA, LIPC, LITAF, LMNA, LMO2, LONRF3, LOX, LOXL1, LOXL2, LPCAT2, LPL, LPXN, LRCOL1, LRIG1, LRP12, LRRC25, LRRC27, LRRC39, LRRC52, LRSAM1, LTBP1, LTBP2, LTBP3, LUM, LXN, LY86, LYL1, LYN, LYZ, MACIR, MAFB, MAGED2, MAGIX, MAN1C1, MAN2B1, MANBA, MAP3K15, MAP3K20, MAP3K8, MAP4, MAPK7, MATN2, MCL1, MCM3, MCM5, MCMBP, MCOLN2, MCUB, MDFI, ME2, MED11, MEFV, MELTF, METRNL, MFAP2, MFGE8, MFHAS1, MFRP, MICAL2, MICU2, MILR1, MLANA, MMP12, MMP13, MMP19, MMP2, MMP23B, MMP27, MMP3, MOCOS, MOGAT1, MPEG1, MPND, MPV17L, MRC1, MRE11, MS4A6A, MS4A7, MSANTD3, MSC, MSR1, MSX2, MT3, MTFP1, MTHFD1, MTHFD2, MTHFD2L, MTHFS, MTMR11, MTPN, MTRFR, MXRA8, MYADM, MYL12A, MYL12B, MYO1E, MYO1F, MYO5A, MYO9B, MYOF, MYZAP, MZT2A, NAGK, NAIP, NANS, NAP1L1, NCF2, NCF4, NCKAP1L, NDRG2, NECAB1, NEDD9, NEURL2, NFAM1, NFE2L2, NFKB2, NIBAN1, NIBAN2, NID1, NIN, NINJ1, NIPAL3, NLGN2, NLRC3, NLRC4, NLRP10, NLRP6, NOL4L, NOSTRIN, NPC2, NPDC1, NPL, NQO1, NRBP2, NRG1, NRP2, NRROS, NUMBL, OAS1, OASL, OBI1, OBSL1, OIT3, OLFML3, OLIG2, OLR1, OPN3, OR4D6, OR51M1, OR56B4, OR5P2, OSBPL3, OSBPL8, OSTF1, OTULINL, OXCT1, P2RX4, P2RY13, P2RY14, P2RY6, P3H2, P3H3, PACC1, PACSIN3, PADI2, PALB2, PAM, PANX1, PARP8, PAWR, PBLD, PCDHB16, PCGF3, PCNA, PCOLCE, PDE3B, PDGFRB, PDGFRL, PDLIM4, PEA15, PECR, PEDS1, PF4, PFKP, PGM1, PGS1, PHF11, PHLDB1, PHYH, PI4K2A, PICALM, PIF1, PIK3AP1, PIK3IP1, PILRA, PILRB, PIMREG, PIP4K2A, PIP4P2, PIP5KL1, PITPNM1, PKIB, PKM, PKMYT1, PLA2G4A, PLA2G7, PLAC8, PLAT, PLAUR, PLB1, PLCD3, PLCG2, PLD3, PLD4, PLEK, PLEKHA4, PLEKHB2, PLEKHM2, PLEKHN1, PLEKHO1, PLGRKT, PLIN4, PLK2, PLSCR1, PLTP, PLXDC1, PLXDC2, PLXNB2, PLXNB3, PLXNC1, PMAIP1, PMP22, POLD4, POSTN, POU3F1, PPARG, PPIB, PPIC, PPL, PPM1H, PPM1J, PPM1L, PPP1R14B, PRAF2, PRCP, PRICKLE1, PRKAG3, PRKCD, PRKX, PRMT2, PRODH, PRODH2, PRR13, PRR5L, PRRX2, PRUNE1, PSAP, PSD, PSMD8, PSRC1, PTCHD1, PTGER2, PTGIR, PTGR2, PTK2B, PTPN1, PTPN13, PTPN18, PTPN22, PTPN6, PTPRC, PTPRE, PTPRO, PXMP2, PYCARD, RAB11FIP5, RAB15, RAB19, RAB29, RAB2A, RAB31, RAB34, RAB3IL1, RAB7B, RAB8B, RAC2, RALGDS, RAP2B, RASA1, RASA3, RASA4, RASGEF1A, RASGEF1B, RASSF1, RASSF4, RASSF5, RASSF8, RBMS3, RCN1, RCN3, RDH12, REEP4, RELB, RENBP, RFNG, RFTN2, RGL1, RGS1, RGS10, RGS14, RGS18, RGS19, RGS2, RHBDF1, RHOC, RHOH, RHOJ, RHOV, RILPL2, RIN2, RINL, RIPK3, RIPOR1, RIPOR3, RIPPLY3, RNASE3, RNASEH2B, RNF122, RNF128, RNF149, RNF207, RNF217, RNH1, RPE65, RPIA, RPS6KA2, RPS6KC1, RTL6, RUBCNL, S100A11, S100A6, S100A8, S1PR2, S1PR5, SACK1A, SACK1F, SAMHD1, SAMSN1, SAT1, SCCPDH, SCD, SCIMP, SCLY, SCN11A, SCNN1A, SCPEP1, SDC2, SDCBP2, SDF2L1, SDR42E1, SEMA3B, SEMA3G, SEMA4D, SEMA5A, SEMA6D, SERPINA1, SERPINA11, SERPINA2, SERPINB6, SERPINB9, SESN1, SESTD1, SGPL1, SH3BGRL3, SH3BP2, SHANK1, SHTN1, SIGLEC5, SIRPA, SKP2, SLAMF6, SLAMF7, SLAMF8, SLAMF9, SLC11A1, SLC11A2, SLC15A3, SLC1A5, SLC22A7, SLC25A10, SLC25A23, SLC25A24, SLC25A36, SLC27A3, SLC27A5, SLC27A6, SLC2A10, SLC2A4, SLC2A6, SLC31A1, SLC35E4, SLC35F6, SLC37A2, SLC39A12, SLC39A6, SLC41A2, SLC43A1, SLC48A1, SLC4A11, SLC4A3, SLC4A7, SLC5A4, SLC66A2, SLC6A6, SLC6A8, SLC7A6, SLC7A8, SLC8A1, SLC9A9, SLCO2A1, SLCO2B1, SLCO3A1, SLK, SLPI, SMAP2, SMC1B, SMIM5, SMOC2, SMOX, SMPDL3A, SMS, SNN, SNX1, SNX20, SNX24, SNX27, SNX5, SOAT1, SORT1, SP100, SPACA9, SPARC, SPATA6, SPATS2L, SPDL1, SPEG, SPHK1, SPI1, SPIC, SPIN2A, SPMIP3, SPOUT1, SPRED1, SPRED2, SPRR1A, SPSB2, SPTAN1, SPTLC2, SRD5A3, SRGN, SRPX, SRPX2, SRXN1, SS18L2, SSTR2, ST6GALNAC4, ST8SIA4, STAB1, STAMBPL1, STARD3, STAT4, STEAP1, STK10, STK17B, STK24, STX4, STX7, STXBP1, STXBP2, STXBP3, STXBP5, SULF1, SURF1, SUSD3, SUSD4, SVEP1, SYBU, SYK, SYNGR1, SYNGR2, SYNGR4, SYNJ1, SYNPO, SYP, TAGLN2, TANC1, TAOK3, TAX1BP3, TBC1D1, TBC1D16, TBC1D9, TBPL1, TCEAL1, TCEAL5, TEC, TEN1, TEP1, TFEC, TGFB1I1, TGFB3, TGFBR2, THBS2, THEMIS2, TIFAB, TK1, TLE4, TLR2, TLR4, TLR7, TM4SF4, TM6SF1, TMEM106A, TMEM119, TMEM132A, TMEM144, TMEM164, TMEM165, TMEM202, TMEM229B, TMEM245, TMEM273, TMEM43, TMEM51, TMEM52B, TMEM86A, TMPRSS3, TMSB4X, TNC, TNF, TNFAIP2, TNFAIP6, TNFAIP8, TNFRSF18, TNFSF13B, TNIP1, TNIP2, TNIP3, TOM1, TONSL, TOR2A, TOR4A, TPCN2, TPD52, TPH2, TPM3, TPST1, TRAF5, TRAM1L1, TREH, TREM2, TRERF1, TREX1, TRIL, TRIM32, TRIM5, TRIP13, TRMT9B, TRPC4, TRPV2, TRUB2, TSPAN33, TSPAN6, TTC28, TTC39C, TUBA1A, TUBB, TUBB2A, TUBB4A, TUBB6, TULP3, TWF2, TXNDC15, TXNRD1, TYRO3, TYROBP, UBA7, UBASH3B, UBD, UBTD1, UBTD2, UCK2, UNC13D, UNC5B, UNC93B1, UPB1, USP12, USP20, USP43, VAMP4, VAMP8, VASN, VAT1, VAV1, VCAM1, VCAN, VIM, VIPAS39, VOPP1, VSIR, VTN, WAS, WASF1, WDFY4, WDR1, WDR91, WFDC3, WFS1, WLS, WSB2, WT1, YIPF7, YWHAH, ZBTB48, ZDHHC6, ZFAND2A, ZFP90, ZFYVE26, ZNF385B, ZNF503, ZNF521, ZRANB3
Column: DataSheet_2.docx-0-AAK1
Caption: network containing 1,243 genes was acquired from the Molecular Signatures Database (MsigDB) (http://www.broad.mit.edu/gsea/msigdb/) ( **Supplementary Data sheet 2**)  Metabolic syndrome-related gene network from MsigDB  Click here for additional data file

Paper: PMC10080042
